Source: Rummagene, which extracts columns of genes from supplementary tables. Genes are given as human symbols even where the study used another organism, and not in the table's order.

Genes (7): CLCN1, NFIX, CACNA1S, CAMK2B, GAPDH, INSR, PDLIM3
Column: ejh-2015-4-2562.nxml--Gene
Caption: 10 s at 72°C. The primers used for all PCR reactions were listed in **Table 2**  List of PCR primers used for alternative splicing analysisINSRCAMK2G ex17CAMK2G ex18CAMK2BCACNA1SCLCN1LDB3 ex11LDB3 ex5NFIXPDLIM3GAPDH

Paper: PMC4698615
